Source: Rummagene, which extracts columns of genes from supplementary tables. Genes are given as human symbols even where the study used another organism, and not in the table's order.

Genes (254): SEPTIN3, PRR4, PARD6A, FOXK2, SULT1A2, RAC3, LGMN, CDH13, NSF, TDRD9, DMWD, ALOXE3, PPP1R3E, TMED3, KRAS, SPNS2, DENND6B, PGM2L1, ASGR1, KRT23, PTCHD1, CENPN, SHC2, ACE, ZNF574, CHIC1, GIT1, PCCA, ISM1, TMUB2, RNF26, USB1, RNF157, USP5, RORA, CTSF, PANX1, TRIM37, CCNP, HUNK, MPPED2, SACK1G, PDXDC1, SOHLH2, DDX55, JPH3, LZTS3, ZFP90, XKR7, NR4A1, HS3ST3B1, DACT1, FOSB, IDS, TIMM50, CIAPIN1, CHRM4, MINAR1, DDX24, IL11, SSBP4, MAGEE1, CCR10, SYT16, DPY19L2, CCNDBP1, SOX1, DUSP8, OSBP2, PARP2, DDX54, R3HDM2, TSLIG3B, PNMA8B, PDCD7, CIC, TUBG1, PPFIA3, NPAS1, TCEA2, MPPED1, CHGB, SLC5A3, SLC37A1, MUC6, ARMC7, FASN, NF1, L3MBTL1, RDH13, THOC5, P4HA3, NDEL1, ARMH4, PYGB, GDAP1L1, MYPOP, SMIM10L2A, NF2, RCVRN, VPS33A, EPX, DYRK1A, KSR2, DCAF11, NUTM2B, SLC7A4, TUBA8, SMARCA1, PGBD4, HAPLN4, TBC1D30, SPOP, RASL10A, ADAM11, ZNF829, ZNF91, UTP4, FLOT2, CAMKK1, GPX2, SLC17A7, MSANTD4, MAP1LC3A, NDRG3, SIN3B, ACACA, RHBDL1, PIGS, LRRC37A, DLK1, GNB3, FAM117A, TBCEL, DBP, ARF3, IFFO1, PPME1, DNAL4, ELK1, GALR3, TLE6, NHSL2, KIRREL2, SCO1, SENP3, KLHL35, GRIP1, NXPH3, SLC41A2, TSPYL2, SPATA7, CTU2, BAIAP3, SHFL, MAPK8IP3, DGKZ, LIN7A, ARMCX1, TMEM25, ZSCAN5A, MARS1, ZNF529, HAS1, PALM, CPT1C, FBXO22, TBC1D25, KRT17, CARM1, FTSJ1, HAP1, CBX6, KCNIP2, RRN3, WSB2, TSPAN9, B3GALT5, SLC24A3, ALKBH6, CDKN3, KLHL13, SIRAL2, RPRML, MAP2K1, PHLPP2, PIM2, CHAC1, EVPL, TUNAR, ITPKA, TUBB4A, SGSH, ARHGDIG, GH1, NPIPA5, PLCB1, RAB6A, PTPRT, MTUS2, TMEM132A, USP11, USP10, METTL22, UBE2S, PARN, GCH1, MEIOC, TRIP11, NDFIP2, RPH3AL, DCC, ATP9A, PNPLA3, GP6, CHP2, KCNN1, DOK4, PGK1, ARK2C, ELAVL1, CTXN1, ZNF521, SUPT16H, NTN4, SDR9C7, LEO1, DLGAP4, CSNK2A1, STIM1, RASD2, EEF2K, VAMP2, FSIP1, NBEA, GTSE1, DOK5, FBXW8, MED26, ARL14EP, CBLN1, DCX, ZNF772, ZNF317, SEC23B, HS6ST3, B4GAT1, TOX3, ADAMTS8, CHMP1B, CCDC157, TEX30, BABAM1, AURKA
Column: elife-70779-fig8-data2.xlsx-Raw_enrichment_results-Unnamed_772
Caption: of the adjusted p-value of each term. See also Figure 8—source data 1 and **Figure 8—source data 2**  Enrichment results of the genes in the consensus module (colored ‘turquoise’)

Genes (249): RASGRP1, ENO2, FLOT2, ZNF821, KCTD1, ZNF569, TBKBP1, YIPF2, PPP4R4, ZSCAN29, ZNF567, WDHD1, RAB40B, DDRGK1, CCDC87, RTN2, ZWILCH, GCH1, WDR4, NAPB, TOX2, UNKL, YEATS4, YPEL2, AMBRA1, CILP, SCO1, SYNJ1, FAM117A, P4HA3, IPO4, POLR3E, ZIK1, SLC26A11, CBLN4, RFC5, EFNB2, TLE5, CD99L2, F7, DLG4, GPR83, ADAM11, RBM23, NALCN, SCAF1, TECTA, TMEM186, SRXN1, RRM1, FOXRED2, ICAM5, TAOK3, ZNF426, SPOP, RRP7A, WDR7, LRRC37A2, INHBC, KRT17, CSTF1, OXGR1, NIP7, MANSC1, ARNT2, CLIP3, LIAT1, CA11, MYADM, GNS, OPCML, WDR24, ANKEF1, ASPG, LANCL3, ARMH3, ABHD8, OTUD5, RAB15, LRRC37B, BBC3, NOPCHAP1, TMEM38A, CNTNAP1, RRN3, RTL6, TTPAL, TUBG2, TMEM191B, OCEL1, GPR176, CERK, DRG1, CSNK1D, DNAJC24, CDT1, GAS7, MINAR1, ARCN1, KRTAP5-1, FXR2, EFTUD2, WDR44, MPPE1, JPT1, SBF1, DUS1L, NF2, RTF1, MADCAM1, ADPRM, SLC9A6, SLC29A2, USP5, ARMCX2, CABP7, NECAB2, CDH3, HES7, HAP1, EPN1, THY1, TOX3, SLC7A1, PAFAH1B3, USB1, DOP1B, EIF3L, ZNF41, SULT1A1, MISP, SERINC3, B9D1, CD6, FAHD1, PEAK1, NOVA2, NUTM2E, PPP1R3E, EDC4, DENR, SULT4A1, GINS1, GALR2, AMDHD1, ABCC1, ELAVL1, OCRL, WNT3, TLN2, POLD3, MAPK6, FGD1, ATXN7L3, TM7SF3, SELENOV, LGMN, PGK1, NPTXR, WNT10B, RITA1, MYBBP1A, PNMA8C, TM9SF4, CHGA, CTIF, CHRM4, KPNB1, NAA20, MAST3, C14orf132, MTMR4, PRKCB, ZNF559-ZNF177, ELL, AP2A1, PGAP6, TAC3, NDEL1, PRPSAP1, CACNG4, PPFIA2, SLC22A17, YJEFN3, PGM2L1, DSN1, CTU2, TMEM191C, PORCN, PRMT1, RPS6KA6, TOLLIP, SLC38A8, SPTBN4, OPRL1, BMERB1, DHRS13, DCLK1, RAB2B, TTC8, MTHFD1, DEDD2, TESC, KRT86, KIAA0513, ATP2A3, DAAM1, MACROD2, KCNH6, WIF1, ACLY, CCNA1, RTL1, TRMT6, SLC16A2, KAT7, FTSJ1, LTK, IGSF5, TNFSF9, PRMT8, KBTBD3, CALM3, DACT1, GGT7, PTMS, TADA2A, ZNF726, EPS8L1, UBE2S, RNF215, SLITRK1, KIF5A, PPME1, LRFN3, CORO6, ZNF582, FBXO34, MAP6, DOK4, NDRG3, NEFH, TTC19, MMP15, CBX7, SLC35A2, CCDC92, RPGRIP1L, SLC12A6
Column: elife-70779-fig8-data2.xlsx-Raw_enrichment_results-Unnamed_773
Caption: of the adjusted p-value of each term. See also Figure 8—source data 1 and **Figure 8—source data 2**  Enrichment results of the genes in the consensus module (colored ‘turquoise’)

Genes (247): NPAS4, LPCAT4, PCSK2, PRDM15, VSTM2L, EIF2AK4, PIM2, PIN1, CFAP61, ALKBH6, TUNAR, USP51, GNAO1, IFITM10, MARS1, C19orf12, GGA3, FGF14, CLCN7, ZGLP1, GRIP1, DDX6, PKNOX1, SCO1, ZNF829, TPM1, RAE1, MCOLN1, AASDHPPT, ADAMTS10, ZNF628, VPS53, SLC6A4, RUNDC3A, MAP1A, KCTD17, ITGA3, ZNF582, ZBTB25, PRRG3, LDOC1, BCL2L10, OPA3, ABHD8, PRR19, TAFA5, HS3ST2, TULP2, PGRMC1, APOOL, SLC25A15, ZNF587B, ENO2, CENPV, VWCE, PIP4K2C, PNPLA5, DDX28, PSMD7, ADPRHL1, CHRDL2, OCEL1, CFAP20, CABP7, PRR14L, ARNT2, ZNF711, SOCS7, JKAMP, BRSK2, GABRQ, FOXK2, ENTPD6, GPHN, ITPKA, DACT3, MOAP1, AMBRA1, ATF5, ST8SIA3, DNAAF9, FTO, SLC38A8, CCDC47, MYRFL, HPS6, RNF215, NALF1, CLTC, PMEPA1, MEIOB, EIF3C, PLBD2, UTP14A, DDA1, MRPL10, PIK3R2, SEPTIN5, CDT1, ELK3, KRT81, PPP5C, CEMIP, SLC16A8, FASN, SLC22A17, SUDS3, TBC1D30, RAP2A, KAT7, PPP1R12C, FZR1, RPRML, SFTPD, SHBG, THOC5, YBX2, GRIK4, KATNB1, PACSIN2, CPT1C, SERINC3, CHAF1B, SPTBN2, HBE1, RLIM, GMPR2, ZNF682, UBE2O, PITPNM2, ZNF562, SHANK3, FBXO34, TBC1D22A, KCNH4, AP1G2, TDP1, NAB2, CHGA, TBC1D25, RPAP1, HAP1, CDH2, AFG3L2, C20orf203, TERF2, BMERB1, NANP, LOC102724200, GRIPAP1, DDN, ADPRM, PNMA8B, FAM209B, P4HA3, ZNF526, ZNF667, SEC14L4, PCP4, SCRT2, SORL1, PORCN, DAAM1, MBTPS1, TANGO6, CCR10, PRMT5, WSB2, HCN2, ENDOV, ZNF778, GSE1, BECN1, SLC35F4, SYNGR1, MAP2K4, ARL17A, LINGO1, HSP90AA1, RAB11FIP3, CACNG3, GDAP1L1, ELK1, ZNF529, GIT1, PIWIL4, MYH10, YPEL1, PRKCG, BORCS5, UBL3, PMM2, RCN1, MMP24OS, TASP1, GSKIP, REX1BD, RNF112, RHOT1, NMT1, LTBP4, FBXO21, DHRS13, HACD3, KLHL10, CCNA1, GPR162, EID2B, MEIS3, SLITRK5, ARMCX5, MED21, TOX4, LCTL, TMEM179, PRMT1, TBCD, ALOX15, PPM1E, WDHD1, PGM2L1, MMP15, TIMM29, DSN1, CBX6, SSTR2, CERK, NOMO3, IFNAR1, PFAS, DYNLT3, RNF157, VPS26B, NUAK1, RIMS4, EBP, ATG13, MYBBP1A, ACBD4, FBXL16, PLPPR3, DYM, DGAT2, LRRN4, PARP11, CLSTN3, SLC6A15
Column: elife-70779-fig8-data2.xlsx-Raw_enrichment_results-Unnamed_774
Caption: of the adjusted p-value of each term. See also Figure 8—source data 1 and **Figure 8—source data 2**  Enrichment results of the genes in the consensus module (colored ‘turquoise’)

Genes (249): HAS3, WDR4, SLC25A14, EIF2S1, ABCC1, GABRA3, PIP4K2C, TAOK3, FSCN2, POLR3F, FHIP1B, CASK, ADPRM, SRRM4, FAM171A2, NEXMIF, DMWD, GOT2, WDR13, ZNF493, TGM1, ZNRF1, MLX, SIPA1L3, SYT5, GNB1L, KATNAL1, AKAP5, PTGES3L, USB1, WNT11, CPNE7, PPRC1, LIN7B, YWHAB, SLC35A2, UBR7, DDA1, BABAM1, NSF, NECAB3, CA12, C16orf95, BAIAP2L2, ZNF839, SLC5A3, VPS39, NUMBL, NEURL4, CEMIP, VAPB, SLC8A2, MFSD12, DHRS2, IPO5, EPN1, YEATS4, MED16, HRK, ELFN2, SEZ6, BECN1, CEP76, XRRA1, CDKN1B, PRPSAP1, P3H3, IDH3A, VRK1, CCND2, FOXK2, KCNMB4, EBP, ALOX15, NEDD4L, BRSK1, SCARB1, CFAP20, ZNF667, CKAP5, CNTNAP1, MAP2K1, NF1, CPT1C, ZNF287, UBQLN2, RHEBL1, LRRC10B, NIPSNAP1, LOC102724594, TOP6BL, MGAT3, UPK2, BMAL2, ZFP28, LIPG, SLC47A1, ARHGEF25, BUB1B, GAS7, NTHL1, CACNG8, ZKSCAN2, GUCY1A2, ADISSP, QTGAL, ALG12, SEPTIN6, ANGPTL6, FGF22, RAB3A, ASMTL, SMARCA4, ARMH4, PLCB1, ZNF585A, CHM, NOB1, SESN3, MCTS2, DZIP1, SLC35F4, PIN1, ITGA3, FAM110A, EPOP, KCNC3, SLC32A1, ELAC2, CALM3, EFNB3, CBFA2T3, SEC14L4, GNB5, AMFR, C15orf61, NAPA, SCN4A, ZNF567, TCP11L1, NOMO3, RAB22A, PDXK, PNPLA3, GEMIN4, NOS1, TRMT2B, PIGQ, CORO6, SLC2A14, MAPK1, GNAO1, PELI3, SRC, RTN1, FITM2, TFE3, MACROD2, SAMD14, ANKRD27, RHBDL3, POLR3B, RAB40B, SYNGR1, MMP24, GRB2, THYN1, SLC25A15, TMEM145, DEPDC5, PPIP5K1, AP1G2, FBXO34, KPNB1, TEX30, OTUD5, AFF2, ACLY, EARS2, C14orf132, PGM2L1, TMEM59L, WIF1, KRT8, DISP2, TAFA5, PNMA3, CTSD, RBP5, TSPAN19, PNMA8C, ZNF529, JKAMP, B4GALT6, NDEL1, FTSJ1, SEC14L6, CAMSAP3, HSDL1, COG1, DCT, ANXA11, ESRP2, UBASH3B, GLTPD2, NXPH4, NPIPA7, TLNRD1, CA4, PKIG, ZNF473, CDK17, NANP, BOLA2, TRIM37, TTLL1, ARHGAP44, DCUN1D2, CALM1, MAPK8IP3, TFF3, GJD2, MOAP1, SLC7A8, LIG4, SIM2, KBTBD6, TBCEL, ZSCAN1, INSM1, REM2, MOB2, SP6, HEXIM1, FDX2, CYGB, GNG13, MTRFR, STRN4, ATG13, BEX1, CHRDL2, GSK3A, MBTPS1, CEP170B, GTPBP3, DYRK1B, PMEPA1, HAPSTR1
Column: elife-70779-fig8-data2.xlsx-Raw_enrichment_results-Unnamed_775
Caption: of the adjusted p-value of each term. See also Figure 8—source data 1 and **Figure 8—source data 2**  Enrichment results of the genes in the consensus module (colored ‘turquoise’)

Genes (244): SPATA2L, ZFP28, DUSP8, CHTF8, CKMT1B, RIC8B, RDH13, PTGES3L, PEG3, TTC7B, UPF3B, CDKN2D, MMP15, HS6ST3, OSBP2, UBE2L5, FOXJ2, ARMH4, CSNK2A2, NOLC1, RBM23, KCND1, APAF1, KSR2, CSTPP1, MIEF1, IRS2, RBBP9, WDR45, TBCD, ZXDB, PKD1, ARMC7, SLC35E4, YEATS4, LRRC37B, SLC38A6, LAMP5, PALM, MAP2K4, SPTB, NPIPA7, MYPOP, MAP2K5, SUDS3, TBKBP1, MYO5B, AAGAB, PNMA8A, SULT1A4, PCDH19, SEH1L, PHLDA2, ATF7IP2, MEAK7, RBM12, WDR4, XRRA1, SLC9A7, DACT3, EGLN2, ATF5, GARIN5A, CKAP5, LPIN2, PSMC4, KPTN, MINK1, TIGAR, PCSK2, HSDL1, CLSTN3, TLNRD1, R3HDM4, ANGPTL6, LASP1, FBXO31, ELAC2, BCL11B, GABRQ, GGN, GSKIP, CD99L2, ZNF385C, C17orf75, RAB40C, HERC1, SBNO1, XYLT2, ARMCX1, ZDHHC15, BICDL1, PPP1R3E, ARHGDIA, MYRFL, KCNK15, PORCN, SLC6A4, STARD5, BLCAP, DZIP1, CHAF1B, DPP3, RTN1, CPNE7, MEIOB, ICAM5, ARHGEF25, FAM234B, DDA1, GTPBP3, GNAS, PPM1F, MYO5A, HS3ST4, CCKBR, DACT1, UNC13A, PIM2, GVQW3, CSTF3, KLHL42, NTS, FMNL1, NUDT21, ZNF544, RETREG3, SYT12, TMEM184B, TUBA1B, ZNF875, TM9SF4, UBFD1, NLGN2, STK24, PDXP, PDE4C, GIT1, VSTM2B, GAS6, OTUB2, DNAJA4, ADAM11, SAMD14, PANX2, RTL10, APPBP2, TECTA, SYT7, UBE2O, GGT7, KCNS1, PNPO, GLTPD2, ARHGAP36, BRI3BP, ZNF106, MEIS2, RABGGTA, NAPB, HLCS, SHISAL1, ATCAY, SLC2A3, CABP7, TRHDE, KBTBD6, UNC79, MGAT3, EFNB2, USP5, KRT18, PKIG, CACNA1H, TMEM74B, NEU3, AKAP10, CHD3, AIRE, ZNF382, PCSK1N, CARMIL3, TBC1D25, ZFP1, CLEC4G, EVPL, EXOSC6, ZNF541, RNF152, YPEL2, CNTN5, ALG12, MEGF8, RUNDC1, YWHAH, TMEM229B, CIC, LRRC57, TPX2, ZNF582, KCNC3, HEXIM2, KBTBD7, PNMA6A, MYH10, PLA2G15, ALKBH8, MEIS3, GAREM1, PKNOX1, TIMM22, KNSTRN, R3HDM2, FBXW8, JMJD6, CCDC144A, SLC35F4, FAAP24, SLC37A4, CDHR1, PPP1R16B, SHROOM2, ACAD8, POLD3, RAB3D, CDH8, IL11, TRAF3, CRTAM, CDC25B, PGK1, PPP6R1, AHNAK2, KLHL26, LRRC37A3, RAB22A, KPNB1, PPP1R9B, SCO1, C19orf73, MCAT, TCEAL1, COX10, RBM11
Column: elife-70779-fig8-data2.xlsx-Raw_enrichment_results-Unnamed_776
Caption: of the adjusted p-value of each term. See also Figure 8—source data 1 and **Figure 8—source data 2**  Enrichment results of the genes in the consensus module (colored ‘turquoise’)

Genes (246): CFAP20, HS6ST3, SLC6A4, SKOR1, DLGAP4, ARMH4, RAB9B, VRK1, NECAP1, BEAN1, ZNF286A, FERRY3, GTPBP3, DHX40, ZNF667, EFTUD2, PRR15L, CDC50B, PPFIA3, TLK2, ZDHHC24, KCNMB4, MINK1, OTUB2, JAG2, STARD5, DYRK1A, THUMPD1, MBD1, GSS, ELOVL3, RHBDL1, EDN3, CARS1, RFC5, SSBP4, ZNF546, KCNJ4, ARVCF, DENND6B, ZNF569, GINS3, MEX3B, PRPH, MAFG, GRIPAP1, LRRC57, GSG1, AMER1, ADAD2, SLC22A17, NPIPA9, PNMA6A, TPSB2, MAGEE1, SPATA2L, INHBC, SPRYD3, NAPA, NPIPA7, DDX55, CSNK1G1, DDX24, NOVA2, TESC, XYLT2, C15orf61, WDR13, ZGLP1, PLXDC1, APOOL, TEKT5, RAB35, DOK6, SYNGR3, QTGAL, GALR2, CFAP410, ZNF470, ISM1, AMN, MIEF1, SLC2A14, DPF1, PDE4A, FANCA, JPT1, KDM8, VAT1, TPBGL, NNAT, CKMT1A, KCNAB3, C17orf107, AKAIN1, STK26, PNPLA5, TBKBP1, SLC7A6, B4GALNT1, PTHLH, KPTN, ADAT1, CDK5R1, AP5S1, ACOT8, ABR, COX10, SRRM4, UTP4, JHY, ZNF584, PRMT5, GPX2, SLC35A2, ZSWIM9, ELAVL3, KISS1R, KBTBD7, ELMOD1, DCAF11, MFSD11, TGFBR3L, AACS, EPS8L1, KITLG, DRG1, SIM2, GAS7, SPRED1, USP22, NFE2L1, GARIN5A, KRTAP5-1, CARM1, ICAM5, TM9SF2, ZNF304, PLD6, EEF2, DAGLA, LRIT2, CDK16, JPH3, KIAA0513, ARHGAP44, ABTB3, LSM14B, TMEM145, MYZAP, GLB1L3, XKR7, CYP46A1, RNMT, SACK1D, IL34, B9D2, MISP, ANKS1B, KCNH4, SYNDIG1, NOP9, MAP3K14, CASKIN1, ASXL3, CNFN, NEU3, TUBG1, BRSK1, KNSTRN, CHRDL2, ARMCX2, STRN4, CAPN5, HNRNPL, CSTPP1, ZNF473, PKNOX1, OSBP2, CCDC120, APBB1, RTL6, KIAA1549L, CHAMP1, ATP2B3, NPIPB12, ADPRM, DACT1, CLUL1, YWHAB, C19orf12, CRABP1, MTRF1, ARG2, CYGB, ARHGEF7, U2AF1, SLC35G6, ARMCX3, ZNF280B, SLC25A17, HSPH1, SLC38A6, FMNL1, MAGIX, RFPL2, SNPH, RPS6KA5, RAP2A, BFSP1, BAHD1, RUNDC1, FBXO3, GCAT, HOMER3, DCTN5, MSL3, EBP, CACNG5, NALF1, RNF113A, ENO2, RIMS4, TRPC6, ASPDH, HAUS2, FOXJ2, DAAM1, HYOU1, ACP2, GRK2, MAP1S, USP25, PANX2, INSM1, ATXN7L3B, GPATCH1, NECAB3, OGFOD1, SP6, GABRQ, SC5D, RHOT1, UBE2S, EPN3, CCDC157
Column: elife-70779-fig8-data2.xlsx-Raw_enrichment_results-Unnamed_777
Caption: of the adjusted p-value of each term. See also Figure 8—source data 1 and **Figure 8—source data 2**  Enrichment results of the genes in the consensus module (colored ‘turquoise’)

Genes (249): CDH8, HPX, CRHR1, RTN4R, RAD51AP1, OXGR1, PLPPR3, GBF1, MARCHF9, CYB561, SLC35F2, LIG4, ENTPD6, LRFN1, ZSWIM9, GSE1, FRMPD4, ELL, LRRC4B, JMJD6, ST13, TBC1D25, RDH11, CRK, FBXO21, SYN3, GRB2, DRG1, ATP1A3, IPO5, PIF1, PIM2, SENP3, LSM14B, CACNA1F, ARHGAP44, ZNF711, KLHDC4, IGFL4, PEG3, CACNB1, ZFP3, B3GLCT, MTHFD1, NEU3, BAHD1, ADCYAP1, POLR2E, MBD2, RAD51, DAAM1, ANKRD13D, NTHL1, CCSER2, CHP2, MAP3K10, NPAS1, CDKN2D, TMEM132E, MAP2K5, IPO4, JOSD1, INHBE, UBE2Z, CDC50B, B4GALNT1, USP11, TMTC1, FANCA, LDAF1, HLCS, FKBP1A, HAUS2, PCSK1N, PNMA3, ZNF132, GLB1L2, RAI1, KAT14, CAMTA2, ELAC2, DACT1, SMARCA4, KCNC3, NYNRIN, PAK1, EIF4ENIF1, SCO1, NUDT4, MLST8, CACNA1G, CLEC16A, CCDC92, AKAIN1, RTTN, BEX5, PPP1R12C, PNCK, RNF157, NDRG3, FBXO3, IGFBP6, RAB15, CDYL2, ZNF628, NUP50, NPIPA9, CCNE1, RNF215, TSLIG3B, NOL4, PCCA, WSB2, ZNF519, ZCCHC18, ACBD4, ATP2B3, ZNF570, INSL3, EPB41L3, CEP126, MAP1S, UBE2I, MADD, ZNF653, EIF5, TERF2, PTPRR, ALOX12B, HS3ST3B1, RHBDL3, TRPM2, GRIN2B, SIRT4, RHOXF1, SLC17A7, FKRP, NF1, FEN1, MGAT5B, VAC14, FDX2, TPBGL, C1GALT1C1, BOLA2, PRDM15, CLSTN3, FLCN, CIT, DPAGT1, MAGIX, PRDM4, MEGF8, TMEM62, PANK2, ATP6V0A1, KCNN1, KCNC2, U2AF1, MACROD2, CHRNA5, GPC3, MAP1LC3A, L3MBTL2, CTSF, NFE2L1, MEAK7, TM9SF4, HSPA8, EPN3, GPR68, KCNJ12, ZSWIM3, LRP3, IFITM10, SORL1, SYNDIG1, AP1G2, DENND6B, ACP2, EFL1, ARMCX2, TOMM34, TMEM132C, ZNF749, PPP4R4, VSTM2L, DDX24, SPINT2, TFE3, VWA8, NUP93, GNAZ, IL11, SBF1, MMP24OS, TTC5, RABGGTA, ZNF470, CDH24, FAM90A1, CA7, GALR3, ZGLP1, PISD, BCL11B, TMEM143, PNPLA3, JKAMP, NUDT14, CSNK2A2, PIGT, SPATS2, NAPA, BLTP3B, ATRX, WDR24, STIM1, ARMC6, ZNF575, TEX29, CAPRIN1, EML1, KLHL35, MEX3B, MTRF1, PRMT7, NBR1, DUSP3, CHODL, MYADML2, MAP3K14, MRPL10, SS18L1, SLC2A3, ASPDH, CCR10, CACNG1, SHD, ELAVL1, PRRT2, CLTC, RRP1B, TCF25, TOP1, PNPO, ZC4H2, ALDH1A2, SORD
Column: elife-70779-fig8-data2.xlsx-Raw_enrichment_results-Unnamed_778
Caption: of the adjusted p-value of each term. See also Figure 8—source data 1 and **Figure 8—source data 2**  Enrichment results of the genes in the consensus module (colored ‘turquoise’)

Genes (247): DNAL4, DUOX2, CACNA1F, CABLES2, NOB1, ADPRM, KCNN1, NOS1, CACNG3, CPEB1, BCR, FDX2, TIMP2, ZNF772, PRPSAP1, SS18L1, MC1R, KLK10, GCHFR, PDE4A, KCND1, JPH4, CELF1, CNTNAP1, ZFP3, CTSA, PSD, STK24, XRCC1, ARL17A, CCDC106, PGP, AKAIN1, ARL4D, ACTN1, TIMM50, SPIRE2, PKD1, ELAC2, RILP, PHOSPHO1, TBC1D8B, C1GALT1C1, MAST3, HEXIM1, CHRNA3, DNMT3B, ACE, RAD51, GRAMD1B, ZNF41, C16orf95, SIX4, CENPN, TMEM143, MTHFD1, PRPS2, ZBTB25, GRIK5, ACTR6, STAC2, NPIPB12, MED16, UBE2S, KCTD13, SYNGR4, GMPR2, PPP1CA, ANKRD54, VWA8, PDHX, GSS, COX10, SLC35A2, TOM1L2, IRS2, BAG5, MAPRE2, GRIA3, GINS3, SEC14L4, SMPD3, SNCG, BICDL1, CHM, DYRK1A, ARL2BP, CAPS2, ZNF749, SPC24, KLHL35, CALCOCO1, UBASH3B, C17orf75, GID4, INCENP, CTU2, SLC2A14, APMAP, SAMM50, PDYN, DPF1, SKOR1, SIPA1L3, HPRT1, PDCD2L, SP6, FOXJ2, POLR3F, TK1, ST8SIA3, BLCAP, TUNAR, CATSPERG, ZC3H7B, RRM1, M6PR, LRRC37B, COASY, CX3CL1, RASGRP1, BEAN1, GLCE, PRMT1, WSCD2, ACR, MEIS3, TMEM62, GLT1D1, NPAS1, AQP11, STXBP6, NOP9, PDXK, PISD, MARS1, TRIM3, ZNF286A, SLC37A1, FAABTP, RANGAP1, PIGT, EFL1, ZNF317, SUMO3, NUP88, ARSG, PARP2, TMSB15A, CBARP, SLC9A5, CCDC87, LRRC4B, LIPC, SYT5, B3GAT1, RAP2A, GPRASP1, DDX10, USP10, GDPD5, KCNH3, ZNF541, SLC7A8, ESCO1, PDCD7, DEGS2, NOS2, CARM1, TAOK3, CBLN2, RRP1B, CRIP2, NFE2L1, FXR2, FSD1, KCNA1, MRPL42, CABP1, C2CD2L, MPP3, GPHN, KL, TTC9B, CA10, CALB2, CCDC88C, AR, RNF24, CRHR1, CYP46A1, CTSD, CACNA1G, PDZD4, ZNF304, ZNF324B, CCNDBP1, H4C16, PTRH2, DGKH, CALM3, RPS6KA6, CAPRIN2, DAAM1, DEPDC5, RAB35, PCSK1N, TOM1, ZNF74, ACOT8, RETREG3, SOX1, PPP1R3F, ALOXE3, FBXL16, RMI2, BIRC2, SLC25A42, RBBP9, SIRAL2, EPB41L3, PYGB, MARCHF9, PTPRM, MAPK8IP2, NCAM2, HS3ST2, PNMA6A, EVPL, UQCC1, REX1BD, MADD, NOTUM, GDE1, TPBGL, CAPRIN1, LIG3, BAIAP3, INSL3, ZNF441, DUSP3, PTPRT, TSHZ3, HRH3, NALCN, CYP27B1, TTI1
Column: elife-70779-fig8-data2.xlsx-Raw_enrichment_results-Unnamed_779
Caption: of the adjusted p-value of each term. See also Figure 8—source data 1 and **Figure 8—source data 2**  Enrichment results of the genes in the consensus module (colored ‘turquoise’)

Genes (250): CRTAM, ZNF181, NECAB3, SLC32A1, TM6SF2, SHBG, NETO1, MMP24OS, CELF1, RETREG3, EPB41L3, CLCN5, SIRT4, SLC2A3, CABLES2, NEDD4L, DPF1, GRIN2D, FGF14, PABIR2, WFDC2, NSF, GDPD5, METTL1, TEF, PIK3R2, SSTR2, CDK5R1, C14orf132, NOVA1, ZKSCAN2, CPT1C, PRPF40B, ATP6AP1, PHLDA2, SPTBN2, SCN3B, CARMIL3, PRPS1, DACT3, ENTPD6, PRDM15, KCNN1, UNKL, CCNP, PPP1R13B, PRNP, TTC19, BRSK1, MAZ, FBXL15, DRG2, THUMPD1, ZBTB25, NALF2, ZC3H7B, ZNF878, TOM1L1, SELENOV, PSMD11, IQSEC3, NAP1L3, TP53BP1, WARS1, ZSWIM3, RAD51D, GGN, RHOT1, CPEB1, ARFIP2, GID4, KIF23, FBXL20, PIM2, NYNRIN, MPP2, SLC35D4, GALNT16, SIPA1L3, TIMP2, TRHDE, KCTD14, KSR2, L1CAM, ZFP90, FJX1, CMTM4, AKAP5, PKNOX1, TGM1, PCBP3, EPN1, GID8, NXPH3, COX11, MAP6, OR7D2, KIF5A, PLCXD1, SPINT2, HINFP, SCARF2, ZNF574, CHGA, TM9SF2, SLC35E4, SART3, SUDS3, ARHGEF7, ZIK1, PDGFD, ADPRHL1, M6PR, BRI3BP, RAB12, RAB35, MAB21L1, NPTXR, IGLON5, KLHL35, TMEM59L, ZSWIM9, TFE3, LYPD5, ZNF549, OSBPL8, DGKH, CDC50B, CA10, RBM12, UBE2Z, GPRASP2, CBX5, YIPF2, KCNH6, NUP88, ZNF416, UBE2O, PITPNM1, MC1R, VPREB3, GATD3, EIF2S1, KBTBD4, NUDT10, ZFP92, CYP27B1, CCNDBP1, ABCA3, SNN, IPO5, ANKRD27, C11orf87, PDHX, XKR7, RHOV, AKAP11, TBC1D10C, HES7, LRRC36, GNG13, PHLPP2, PRR14L, HBE1, FTSJ1, EML1, GTSE1, FBXO31, RORA, NDRG4, HRH3, SLC16A8, L3MBTL1, AFG2B, CDH13, ELAC2, UNC119B, INTS5, H2AJ, AP3B2, PTPRM, HS3ST3B1, RAB26, CANT1, EXOSC6, BCAS3, NLK, ECSIT, PARVB, STK35, IRGQ, SYT3, NFE2L1, NAPA, HDX, HEXIM2, PDXK, RAC3, EFNA2, CDH22, TMEM132D, KLHL33, NTN4, PDE4A, ZNF324, UBXN6, TEDC1, PPP1R3E, POLR2C, GABARAPL1, VSTM2L, GDE1, GRIA3, JKAMP, KIAA0513, KCNA5, HEMK2, ATXN7L3B, DPH1, ARMCX5, RPAIN, DOC2A, KLLN, YWHAH, ANO4, ANKRD34C, GLRA2, BBC3, MAST3, XIAP, NAPB, PTGES3L, CILP, SHANK3, R3HDM4, SLC39A6, DENND5B, ZNF628, CDKN2D, DUSP3, GCHFR, SYNGR4, FSIP1, GALR2, TUBB3, RASD2, SEC23B, TUBG1, CBFA2T3, USP31
Column: elife-70779-fig8-data2.xlsx-Raw_enrichment_results-Unnamed_780
Caption: of the adjusted p-value of each term. See also Figure 8—source data 1 and **Figure 8—source data 2**  Enrichment results of the genes in the consensus module (colored ‘turquoise’)

Genes (250): PORCN, XIAP, UPB1, MOAP1, PDE1B, CLCN7, ZCCHC3, TMEM200C, SHANK1, CA7, STS, SPAG4, HS3ST4, TOX2, PCCA, MAP1LC3A, RTL6, ATP2B3, TUBG1, DRG2, FOXRED2, ZNF711, TIMM29, TMED3, GOT2, DESI1, ZNF563, SMIM10L2B, IKBKG, DGAT2, AKAP5, EPN1, WBP11, VAMP1, CARS1, RMC1, GATC, JHY, SUPT16H, GATD3, COG1, MAP1A, ZNF821, MANSC1, TXNDC11, ACR, OSBP2, TSC22D3, HOMER2, GRIN2D, DPF1, NR2E3, SYNGR1, BEGAIN, DUT, FHIP1B, NECAB2, RBFOX3, DYRK1B, CBX8, CCDC120, COX10, TPM1, TLCD3B, SERP2, ZNF441, APC2, AMDHD1, EFNB3, DEGS2, RAB12, AKAP11, HAS1, JPH3, LDAF1, ATXN7L3B, PITPNM3, ZNF45, RWDD2B, NUDT11, SPPL3, KCNQ2, DCLK1, STRN4, YWHAH, STK24, LBHD1, SUMO3, VAMP2, CYTH2, ZNF286A, GRP, CORO1C, DUS1L, KISS1R, YJEFN3, CTSA, TMEM229B, PITPNM1, METTL1, GNPTAB, RPAIN, TEX29, PHOSPHO1, RFC5, MTHFD1, CCDC47, RNF157, TOM1, C10orf95, B4GALT5, REXO5, ZNF582, NUDT10, ZNF541, CACNA1H, TMEM97, TMEM179, CDKN2D, RRP1B, DOK4, NRGN, RBBP7, GPRASP1, DEDD2, SYN3, VPS18, DEF8, MOCOS, ABCG4, ZNF559-ZNF177, ZNF551, FMNL1, ACTR5, KPTN, CTCF, ATP23, ZNF235, AP1G2, STXBP6, ACY3, FAIM2, RIMBP2, TOP6BL, EARS2, FAM133A, ZNF30, FAM180B, KBTBD4, DLGAP4, MNT, TIMM10B, TLK2, CDK5R1, AARS1, RHOV, RABGGTA, APMAP, RUNDC1, CHRNA4, TDRD12, ZSCAN29, BAIAP2L2, SPRED3, KATNB1, SPOP, EIF2S3B, NLE1, COCH, DCAF11, GPR176, SPTB, CASKIN1, TEF, PRRT2, HLF, DCUN1D2, IL11, ASIC2, RALBP1, THRSP, ACOT8, AMN1, PIP4K2C, ASMTL, KLHL22, ARHGAP20, NDN, ZNF416, FJX1, KLHL26, RHBDL3, CDH3, NOP56, RTN1, COL6A1, CYGB, LSM12, KIF3B, LRRC4C, AP2A1, ZMYM3, SEMA6B, ATP6AP1, RAB3A, FOXJ2, EEF1A2, HACD3, TUBB3, ERC1, WNT3, ZIK1, TBC1D22A, GABARAPL1, PIK3R2, YIPF2, PTGR3, TTI1, CCR10, VRK1, GRIA4, GSE1, PGAP3, PLD3, SLC39A9, CDS2, STAMBPL1, BEX1, UBE2Z, KCNC2, TMEM143, G6PC3, CCNF, CFAP61, LRRC49, SPINT2, ZNF287, GSKIP, AACS, OTOGL, OTUD5, PYGB, ALKBH5, SLC37A1, DCAF12L2, AP3B2, MAP6, TEX30, CPNE7, SRRM4
Column: elife-70779-fig8-data2.xlsx-Raw_enrichment_results-Unnamed_781
Caption: of the adjusted p-value of each term. See also Figure 8—source data 1 and **Figure 8—source data 2**  Enrichment results of the genes in the consensus module (colored ‘turquoise’)

Genes (247): ZNRF1, ARHGEF25, RASL10B, PSMD3, AIRE, SOX1, DCAF12L2, C12orf43, GGN, CSDC2, CYB561, GALR1, ZNF582, FAM90A1, GPR173, KCTD17, RANGRF, CENPV, ATP23, GAL, FOXRED2, EIF2S3B, SMIM10L2A, RYR1, API5, TMEM132E, PRPSAP1, CNTNAP1, RAB37, CSTF2, TUBGCP4, SGSM1, TIPE1, CBX4, UBR7, UBFD1, KDM8, SAMD10, ASMTL, ZNF526, TUBG2, HOMER2, MLST8, POLR2E, UBE3B, FAM180B, ATF5, TTC19, PLK5, KCNC2, RERG, IFIT1, TAFA5, UBE2S, DBNDD1, PITPNM3, ASMT, TRIB3, VAT1, ZIK1, USB1, ELK3, RAB2B, GPRASP2, DLK1, PPIP5K1, PDE4C, PNCK, ZNF286A, FHOD3, SIX4, NOP9, SYNGR4, MIEF2, THAP10, VRK1, ZNF180, NOVA1, FITM2, WNT5B, JPH4, GSPT2, LDAF1, EIF2AK4, PPP2R1A, SACK1D, AHNAK2, ZSCAN1, RAP1GAP2, CATSPERG, P2RX6, MYO15A, UNC119B, GPX2, HDAC5, RAB3A, TPSB2, WARS1, C1QTNF4, SMARCA4, OCRL, MMP17, ZNF69, PSMC4, TNFRSF11A, ZNF530, PRH1, CAPS2, BICD1, FASN, ZBTB25, VPS18, MXRA7, USP2, NNAT, MAP3K14, UBL4A, ENOX1, ACSL4, FKRP, ALG8, CDH8, INPP5J, CCKBR, FAHD1, LMTK3, FAAP24, SLC68A1, CIT, FAM117A, CRTC1, NAPA, BORCS5, WNT11, SLC32A1, RRAD, WSB2, ZNF335, RALBP1, MINAR1, MMD, G6PC3, LIN7A, SLX9, EFNB2, WDR4, CARMIL2, SHROOM2, KIAA0753, ZNF48, MGAT3, CA12, STRN3, ZC3H7A, PPP1R1A, HIPK4, DGAT2, KCND1, FXYD7, SNURF, NONO, ADNP, INSM1, ZNF426, SREBF2, IPO4, HSPA8, NXPH3, PTPRA, ZSWIM9, SPATA2L, SLC38A8, TRMT6, CARM1, MSANTD4, HNRNPL, ZFP28, RBM12, BSCL2, ST3GAL2, BCL11B, PLEKHD1, NOG, HAS3, ACY3, TMEM132B, RPRML, COPS2, SPATC1L, PKNOX2, CCNA1, KLK7, ZNF233, RAB9B, DIAPH2, TIMM29, DHPS, VMA12, ZFY, SPTB, TIAM1, PARP6, KCNQ2, TAF4B, ENTPD6, BTBD1, CDIPT, ZNF215, CHAC1, TEDC2, PDXK, CILP2, SLC16A7, LARGE1, ZSWIM3, GGT7, CBX8, MAP2K1, REPS2, CHD3, NUP50, STIM1, KLHDC4, EEF1A2, RGS9, SIK2, LRRC4C, SYT12, PSMD11, CRYM, SIAH3, ARG2, WDR13, GINS1, WDR45, RACGAP1, PLD6, IFFO1, TMEM184B, PHOSPHO1, VAPA, PARPBP, PCCA, GAS6, NALCN, FBXO31, PTPRM
Column: elife-70779-fig8-data2.xlsx-Raw_enrichment_results-Unnamed_782
Caption: of the adjusted p-value of each term. See also Figure 8—source data 1 and **Figure 8—source data 2**  Enrichment results of the genes in the consensus module (colored ‘turquoise’)

Genes (247): MOCS3, DNM1L, FLCN, TCEA2, GSG1L, THY1, IL17RA, AP4S1, NDEL1, PHF20, ZNF667, EIF4ENIF1, P2RX5, WDR25, DCTN5, CFAP119, USP9Y, APBB1, CRHR1, ZNF287, RNF128, ZNF546, DESI1, KLK10, CAMKK2, GMPR2, ASMT, ARNT2, KIAA0753, ACTR5, GABRB3, PIANP, TFE3, NAPG, CBARP, CLMP, TTPAL, CBX4, GIT2, NR2E3, BTBD1, SGSH, TBKBP1, M6PR, GGN, BCL11B, TVP23B, ZNF628, CCDC120, SPHK2, F7, SSTR3, CAPN12, MAGIX, TRMT2B, TOM1, ZNF335, NALCN, PARD6A, REXO1, CTU2, VAPA, SPOP, HROB, KBTBD3, JPH3, CRYM, DTWD1, PKNOX1, CHP1, CELF6, MIEF1, RDH11, FANCA, JMJD6, CARMIL3, TBC1D24, GSS, MMP24, EML1, CCR10, RINL, PANK1, NOG, SLC6A15, CHAC1, CFAP410, ZNF830, TTC19, WNT11, LOC122526780, KCNAB3, SHROOM2, COCH, FOXRED2, PAK1, ELL, NYNRIN, TAOK3, CCDC47, VSTM2L, ZSCAN18, KCTD1, BICDL1, MMP15, C12orf43, SLC25A15, RYR1, G6PD, RAD51D, ARHGAP36, TP53BP1, TSPYL2, C1QTNF4, SPPL3, GTSE1, API5, STT3A, GVQW3, MEIOB, PGP, GSK3A, ACTR1A, ZNF551, CKMT1B, ADARB1, RAB15, DISP2, FAM156A, PPM1H, CHAMP1, SRXN1, MIS18A, TESMIN, ALG12, ESYT1, CSNK1D, MBTPS1, SLC16A7, SLC38A6, LRRC55, ALPK3, JAG2, CDK5R1, FDXACB1, ASIC1, USP35, ZNF473, KPNB1, KCNJ4, CHTF8, HSP90AA1, STMN3, TOP1, CACNG5, NPAS1, NT5DC3, MSL1, SUGP2, SULT2B1, SERP2, GGNBP2, SLC9A6, PTGES3L, AAGAB, SMIM17, LRP3, GRK2, TNFRSF13C, GRIN2D, APAF1, PYGB, NHS, TTC9C, CELF4, PPP4R4, NALF1, NANP, SEZ6L2, FBXL14, HTR2A, EEF1A2, DGKE, RTL5, IL34, MSL3, FGF14, ZNF562, GATD3, PCSK1N, CACNG2, GPRASP3, MAGED1, RRM1, TOX4, RAB12, ULK1, DOC2B, TUB, SSBP4, ARL4D, BEAN1, HDAC5, GPX2, RTL9, UBE2I, OCRL, TMEM132C, RSL1D1, CREBL2, MANSC1, KAT7, CES3, HSD17B12, GRK3, OSBPL8, LRRN4, GAL, ZFP1, DMKN, HSD11B1L, CCDC177, LZTS3, PBX4, SYNDIG1, ZNF285, AKAP5, ZNF878, CSTF2, PDZD9, SMARCA4, ALKBH5, SLC7A4, ZSWIM9, SPTBN4, HERC1, FADS6, SLC12A5, KCNG2, ZNF610, CDH7, PDZD4, GEMIN7, YIPF2, SPC24, PTPRO, FBXW9
Column: elife-70779-fig8-data2.xlsx-Raw_enrichment_results-Unnamed_783
Caption: of the adjusted p-value of each term. See also Figure 8—source data 1 and **Figure 8—source data 2**  Enrichment results of the genes in the consensus module (colored ‘turquoise’)

Genes (251): CCDC144A, RAD51D, SPIRE2, RALBP1, LONP1, MAGIX, ARIH1, STK26, LRTM2, SFXN2, DBP, AASDHPPT, ASIC2, DNAAF9, ZNF528, CAMKK2, SERINC3, TTI1, DUSP3, FOXRED2, SLC9A5, CCDC106, UTP4, RNF34, RPH3AL, GPI, AIRE, HOMER3, TIMM29, CIC, YARS2, ADPRHL1, ZNF587B, FGF14, SCRT2, ASB16, TSPYL2, RTN4RL2, NSF, DPY19L2, RAB3D, DLG4, CNTNAP1, NDRG3, LRRC37A3, SLC26A11, ATP2A2, SPC24, NAV3, RUNDC1, CITED1, TMUB2, PTPRT, MAP3K10, ADAT1, SBK1, EPB41L1, UNC119, TRPC5, DRD2, LTBP4, CD82, KCNC3, GABARAPL1, TEX30, GLT1D1, BAIAP3, JOSD1, TNPO2, SYT16, ZNF839, SPTB, SEPTIN3, PPP1R37, LRRC55, SRP54, KCTD13, IQSEC2, KCTD2, URB1, PPP1R16B, TTC5, U2AF1, CYTH2, GRAMD1B, STXBP6, DOK6, GNAL, KCTD17, BORCS5, RIC3, HYLS1, REX1BD, STRN3, NAPG, CPNE6, POLR3E, TMSB4Y, GSPT1, SMARCD1, ATXN7L3, FAM117A, TMEM121B, MRPL10, HSP90B1, MOV10L1, IGHMBP2, TM9SF4, FBXO27, DGKE, KLF16, RNPS1, SPHK2, CDKN1B, PUS1, AP1S2, PTMS, CACNG4, ZNF563, SLC66A2, ANKS1B, ELL, CSNK1G1, LOC122526780, CAPN12, EFNA2, TMEM143, MIEF2, MMP24OS, PIN1, SPRED3, FLYWCH1, DNAJC5, APMAP, RAPGEFL1, LDOC1, KNSTRN, ALOX12B, ARMC6, DHRS11, TM6SF1, ITGA3, FBXL19, RDH12, SREBF2, NANP, CEMIP, KIF20B, IGLON5, AQP11, ZSCAN1, DRP2, BTBD6, GPHN, ARK2N, RTF1, AKAP1, RAB15, TGM1, STRC, NARS2, GVQW3, EEF2K, SLC27A2, CAPN5, THAP11, TESMIN, HNRNPL, SAMD14, KLHDC4, IKBKG, VAC14, RNF41, TMEM191C, TK1, CFAP20, CHP2, TRIM3, FOXK2, MFSD11, ATP2A3, ZNF329, CLCN4, VWA8, L1CAM, DLK1, ASPHD2, MEIS3, SYNGR3, ZNF493, CDH22, CDH2, C15orf61, PCBP3, RBM23, CHP1, PLEKHA5, SUDS3, OPRL1, NLGN4X, TMEM223, ANKRD13D, TCEAL1, AP2B1, MAGED4B, ARMCX2, HBE1, EIF2S1, LIAT1, GRIK4, MYH10, RAI2, OTUD5, CACNA1I, SLC8A3, TBKBP1, GABRA5, LIG4, SUMO3, ERICH6B, ZFP28, PROSER3, ADAD2, MED9, PEG3, TP53RK, DEGS2, CMTM4, PPIP5K1, SGSH, HSD17B12, NTRK3, TAFA2, PDXP, SENP8, PVR, SYT1, TUNAR, KCNG1, YWHAH, SUCLA2, B4GALNT1, CDT1, SACK1G, TMX4, TBC1D22A, RAB35, NTS, CYP46A1, PRPS1, SYP
Column: elife-70779-fig8-data2.xlsx-Raw_enrichment_results-Unnamed_784
Caption: of the adjusted p-value of each term. See also Figure 8—source data 1 and **Figure 8—source data 2**  Enrichment results of the genes in the consensus module (colored ‘turquoise’)

Paper: PMC9005191 (part 76 of 167)
